Paper: PMC9815546
Source: Rummagene, which extracts columns of genes from supplementary tables. Genes are given as human symbols even where the study used another organism, and not in the table's order.

Column: Data_Sheet_1.docx-3-Supplementary_Table_4_The_91_survival-related_amino_acid_metabolism_genes_by_univariate_Cox_regression_analysis
Caption: total of 447 AA metabolism-related genes were retrieved from the Molecular Signature Database (MsigDB2) (**Supplementary Table 1**)  Click here for additional data file
Genes (91): AVPR1B, HDC, SLC38A10, LARP1, KYNU, SHMT1, SFXN3, SESN2, SLC6A6, GSS, SERINC5, VARS1, SARS1, GOT2, DPYD, SLC25A29, NPRL2, SFXN1, ACCS, VARS2, SLC7A11, NOS3, SDSL, SLC1A5, ASPG, MARS1, PYCR2, ADSS2, TPP2, BCKDHB, SLC25A21, IL4I1, PCBD2, SAMTOR, SLC38A3, NPRL3, HNMT, LRRC47, GFPT1, GLUD2, SLC25A22, SESN1, ARL6IP5, MFSD12, NHERF1, PDPN, SEPHS2, ASS1, TFEB, CLN8, SLC66A1, TRH, PARK7, HPDL, GLYAT, NARS2, PSAT1, THAP4, SLC25A12, UROC1, ETFB, RRAGD, SLC38A1, UCP2, SLC16A2, TARS3, HSD17B10, ATCAY, PHGDH, CARS1, AUH, MAPK3, SLC1A4, TMED7, SLC43A2, ADHFE1, GCLC, BCKDK, RRAGA, GLUD1, ADORA1, SDS, GOT1, SCLY, QDPR, CTH, PEPD, ECHS1, KMO, PCBD1, WARS1

Column: Data_Sheet_1.docx-4-Supplementary_Table_5_Prognostic_genes_generated_by_LASSO_Cox_analysis
Caption: total of 447 AA metabolism-related genes were retrieved from the Molecular Signature Database (MsigDB2) (**Supplementary Table 1**)  Click here for additional data file
Genes (6): SFXN3, SLC43A2, TRH, SDSL, HNMT, TFEB
